Paper: PMC5575563
Gene lists read by software from the paper's tables and supplementary files (Rummagene). Names were converted to human gene symbols, whatever the organism studied; row order is not kept.

Column: JCP-232-2985-s001.xls-Sheet0-Symbol
Caption: Supporting Table S1  Click here for additional data file
Genes (518): MDH2, SEC31A, PSMD13, RPL14, RACK1, ITGA2B, YWHAG, RAB2A, ITGAV, CTSD, KRT86, RAB5C, GLIPR2, ITGB2, KRT19, PSMB2, COL6A2, RRAS, BLVRB, ANXA2, ARF6, ACTG1, TLN1, EIF4A1, CCT5, CACNA2D1, CA3, AHCY, TAGLN, CD63, GDI2, PACSIN2, CPNE3, HBD, HNRNPA2B1, SEC13, CKB, RAB8A, PAEP, DPYSL2, RPL10L, PRDX5, CLTA, P4HB, ENPEP, IL6, RPL7, KRAS, STOM, BGN, ACTR3, TIMP1, HSPA5, EEF1D, SLC7A2, PDIA3, RECK, LAMP2, DYNC1H1, PROS1, ANXA7, FST, PHGDH, MRC2, PSMB5, SCARB2, SEPTIN11, RAB11B, ACTN4, SEC23A, CNDP2, TALDO1, GSTP1, FLNA, PSMA2, COPB1, HTRA1, ARPC4, CLU, S100A10, CAPZA1, OGN, TUBB, MYH10, ARL8B, CAPZB, CAV1, KPNB1, IARS1, RPL26, PABPC1, PSMD2, SMPDL3B, PLOD1, COPA, ATP6V0D1, RPS5, PSMB3, F13A1, FAT1, PLP2, ITGA1, MDH1, FUCA1, HSPB1, CCT7, MAPRE1, TSN, ALDOA, PEF1, CACYBP, PRKCA, SLC44A2, NUCB2, ANXA6, PSMC2, RPS11, ARPC2, EHD4, PYGB, PAFAH1B2, UBE2K, APRT, VPS26A, S100A6, HEXB, NEDD4L, AP2B1, RPS3A, LMNA, VPS35, LCP1, RAB1A, CCT6A, FCGR1A, HSPA4, LRP1, RPS4Y1, RPS6, SCP2, FASN, PSAP, MYOF, IFITM2, RPL28, GLO1, ITGAM, GSN, SDCBP, NARS1, PPP2R1A, CAVIN1, ARPC5L, PLOD2, RCN1, CAND1, CAPN1, PGD, RHOA, NPC2, MFGE8, LARS1, KRT81, RPLP0, MYH14, FCER1G, GPC6, RPS12, RPL3, SPTBN1, VPS29, CTNNB1, CD48, TKT, CPNE8, YWHAE, ITGB3, DDB1, TSPAN6, CPQ, KRT34, SLC3A2, ESYT2, GFUS, MTHFD1, TM4SF1, TEP1, RPL23A, AHNAK2, TAGLN2, TFG, PTGFRN, VAMP8, ATIC, ANXA1, AKR7A2, SND1, FLNB, CD44, ARF3, RPS9, B2M, LRRCC1, RAP2B, CAD, LTBP2, F5, CR1L, SERPING1, RPS8, TCP1, PRKACA, NPEPPS, CALU, ANXA5, PSMC6, PSMB4, TUBB4B, SLC29A1, ARPC5, CRYAB, DNAJA1, ESYT1, LGALS1, SERPINE1, SGCD, ACTA2, HEXA, PFN1, THY1, GNB2, MYADM, RTN3, TMEM119, ANXA3, SERPINH1, NACA, NME1, PCNA, TXNDC5, C5AR1, COL12A1, PRNP, CD59, VARS1, CAPG, XPNPEP1, MYL12A, G6PD, LXN, FLOT1, HSPH1, RPL15, PARP4, MYO1C, CTNNA1, PEBP1, LAMTOR1, ATP6V1A, ENO1, UGDH, DKK3, COMP, TPP2, IMPA1, GANAB, BCAP31, IGF2R, YWHAZ, CDH13, ITGA11, CYBA, RPSA, TSKU, PSMA1, TXNRD1, MRC1, KRT2, RAB23, ME1, AKR1A1, VAT1, SLC1A4, PLS3, CANX, PRKCSH, YBX1, CD82, RAB6A, CLIC4, MXRA8, BSG, DARS1, TSG101, ANXA4, KRT77, ACLY, ACTN1, KRT85, RAC1, YWHAH, NUCB1, REEP5, YWHAB, TMED10, FLOT2, EMILIN1, GSDMA, SIRPA, PSMB7, ARHGDIA, RPL11, SEC24D, PSMA4, PFKL, ATP6V1E1, EEF2, MAPK15, NAGLU, VCP, TRIM47, HSPA8, GAS6, MMP14, RTN4, PSMD3, SRI, SDC2, UBA1, CP, VCL, FABP5, SCPEP1, NIT1, MSN, PSMB1, S100A4, SPP1, CCT8, PTTG1IP, EIF5A2, CD9, LCN2, ARPC1B, PPP1CA, SPON1, VNN1, PARK7, PTGIS, TUBB2B, PPIB, MAPK3, SPTAN1, VPS4B, RAB7A, CLIC1, CCT3, PSMC5, TPT1, LAMP1, RPS16, KRT33A, PSMB9, C3, KRT33B, FERMT3, HARS2, AARS1, FTH1, ENG, YWHAQ, RPL5, HSP90AA1, ATP1A1, LBP, ACTR1B, NIBAN1, GSTM3, ARF4, RHOC, AHNAK, ADGRV1, DPP7, IFITM3, AKR1B1, PSMA5, SLC7A5, ITGB1, MGP, TUBA1C, WARS1, GDA, CSF1, RPS10, WDR1, ECM1, GAPDH, GNAS, EPRS1, PFKP, CCT4, NPM1, ITGA8, ABCE1, RAB14, PKM, PTPRC, ENPP3, PPEF2, GALK1, BLMH, TMEM132B, KRT31, LITAF, CLTC, KRT71, CALR, VCAN, PRKCD, ITGA5, CAP1, PDGFRB, PDIA6, RAP1B, PSMA6, CTSA, CCT2, COL6A1, PDCD6, TXN, RDX, CNP, FTL, CAPN2, RPS3, HSP90AB1, GPC4, CSPG4, ASNS, GOT1, PSMD11, S100A11, CD47, GALNS, MMP3, SOD1, ANXA11, IQGAP1, CD14, RPL4, PXDN, PLOD3, ANPEP, LPL, NME2, TPI1, PGK1, RPL18, ICAM1, CFL1, RPS23, GNAI2, PLXNB2, PPIA, FZD1, ISLR, FN1, CD151, PSMA7, PNP, NCAM1, CYBB, THBS1, VIM, PDIA4, NAGK, AHSG, ALDH9A1, EHD1, AP2A2, ITGB6, CDH2, APP, PTX3, S100A13, CD81, PRDX6, ACAT2, IDH1, RSU1, GPI, ACTR2, NCSTN, CHMP2A, LAP3, HSP90B1, ILK, PRDX4, PSMD1, RAB31, FMOD, COL14A1, IST1, ITGA6, INHBA, PGAM1, LGALS3, FDPS, EPB41L2, F2, GAA, DPYSL3, NT5E, FKBP1A, GNPDA1, RPL23, CSN2, PRDX2
